Paper: PMC8347033
Gene lists read by software from the paper's tables and supplementary files (Rummagene). Names were converted to human gene symbols, whatever the organism studied; row order is not kept.

Column: ijms-22-08083.nxml--Key_TF
Caption: the acquisition of paclitaxel resistance, the database TRRUST [31] was queried. Table 3 and **Table 4**  Regulators of common down-regulated genesE2F1SP1TP53MYCNMYCNFKB1SRFBRCA1TFDP1RB1
Genes (10): BRCA1, E2F1, MYC, MYCN, NFKB1, RB1, SP1, SRF, TFDP1, TP53
